Paper: PMC13658555
Gene lists read by software from the paper's tables and supplementary files (Rummagene). Names were converted to human gene symbols, whatever the organism studied; row order is not kept.

Column: Supplementaryfile1.docx-0-Code
Genes (13): BBS9 C12orf57 C2 C3 C4A C5 C6 C7 C9 NUCLEOLIN PLAC8 SUPT20H TBL1XR1
